Gene lists read by software from the paper's tables and supplementary files (Rummagene). Names were converted to human gene symbols, whatever the organism studied; row order is not kept.

Genes (5): ERG, IFNG, AGAP1, AFDN, AKT3
Column: 13045_2018_692_MOESM3_ESM.xlsx-Table_S2_F-24_Cis_lncRNAs_correlated_with_genes_activated_in_signalling_pathways_in_Ph-like_subytpe
Caption: of key signaling pathways involved in proliferation, apoptosis, and differentiation in leukemia (Additional file **3**)  Table S2. The functionally involved subtype-specific lncRNAs from DUX4 and Ph-like subtypes. The trans and cis co-expressed subtype-specific lncRNAs (XLSX 143 kb)

Genes (37): PCDH9, AOX1, FGGY, TRPM6, GOLGA8O, PHYKPL, PNLDC1, FLNB, KCNMA1, SHROOM3, ANKRD30B, JPH1, BANK1, CCN2, HEY2, MDFIC, LDLRAD4, SEPTIN9, NAMPT, DMD, RRAS2, RIPOR2, SDCCAG8, FUT8, PTPRM, ITPR1, SLC38A4, NRXN3, KCNQ5, ZNF717, SERINC5, GBX2, SMARCA2, GPHN, COL23A1, ID4, CNTNAP3B
Column: 13045_2018_692_MOESM3_ESM.xlsx-Table_S2_G-20_lncRNAs_correlated_with_its_Trans_PC_genes_which_are_activated_in_signaling_pathways_in_Ph-like_subytpe

Genes (344): GSN, CACNA1G, BDNF, LDB3, CD84, KLHL31, TACR1, GEMIN8, PRSS55, ZNF763, DET1, HAS1, ANKRD17, RNF135, ACSL1, ZNF677, LGALS9B, ZNF213, FITM2, TMEM44, CD300E, LRRC32, MED8, HS3ST3B1, HEXD, CHST2, C14orf93, MPND, FAM20A, NLRP6, CATSPERG, IFITM3, RPP40, CMPK2, CTBP1, GNAS, WASHC3, GAB2, DBNL, PYGL, NEU4, TMEM106A, NPDC1, CYFIP2, TMEM185B, ZNF862, MPRIP, CMTM8, H2AB3, SLC27A3, H2AB2, CSGALNACT1, SLC28A2, RNF223, NAV1, ADAMTSL4, WDR4, BLNK, IL13, KLF3, NUMB, VPS26C, RPL37A, GLCCI1, LRP11, ALG13, PELI1, KMT2E, ANAPC7, FAM20C, SPINK9, MRPS16, CARD8, ZNF594, MED13L, CAB39, CD37, TP53INP1, TRH, GJA10, IFT38, SIGLEC14, PGAM2, PAPOLA, MUC17, TSKU, B4GALNT4, DCP1B, NR4A1, COL25A1, LSS, FOXA2, ACTR3, RASL11B, SANBR, IL2RA, FBXO38, NTN3, CHMP6, NMUR1, TCEA2, PDGFA, ITK, ANKRD30B, LRIG2, ATP13A3, DEMA1, ST8SIA5, ACYP2, FBN1, GLRX3, BAIAP2, CEP41, EGR3, C10orf95, LMF1, RPUSD4, FMO5, MMP25, RGPD6, NRBP2, CD34, SDHC, ZNF875, FKBP5, ECE1, TTYH1, TBC1D10B, TMEM267, RARRES1, SOX13, SSUH2, WNT11, BCL7A, ADGRD1, MFSD1, ZFP37, INTS3, ZNF652, RGS5, GAS6, SLC68A1, TEAD2, TMEM141, UNCX, AP3B2, CAPS, STN1, EMC8, UCK2, MCL1, MUC12, BRMS1L, TMEM147, PDIA6, GKAP1, HDHD2, ADARB1, SERINC1, DGAT2, MICAL3, TRPV4, SOCS2, GNG13, SORD, BMPR1A, ZNF793, NETO2, TAF6, SMARCAL1, SLC37A1, PPP1R26, PPM1D, MGAT5B, ZNF607, FOXK2, TTC32, UPB1, TMCO1, ZNF573, CHST3, C17orf75, DYNC1I2, NDUFV3, BTG1, BCOR, CDKL1, ESR2, NUP37, NUDT7, EIF4G3, MRPS11, GPR42, FAN1, SPINT1, MCM3AP, ZNF835, RAB3IP, NAPSA, ZBED5, ZNF709, GNG11, UVRAG, RALA, ZNF582, INS, BEST3, NUDT6, FXYD2, TTN, ELOA2, ZNF837, PDCD1, GAL3ST2, PGGHG, STAP2, CORO1C, SCCPDH, RAD50, SEMA4B, ENG, CIITA, PRSS27, RDH10, FLNC, AGRN, PSD3, NOSTRIN, PRSS23, PRDM8, ZFHX2, LRRC18, NDUFAF6, DUOX2, PTCD2, ZNF470, TMEM235, PKNOX1, ABCC3, COQ2, FXYD6, MDM4, LRRC1, IRS1, CFAP251, GPR32, KIF26A, BET1, H6PD, CRELD1, CD58, AJUBA, ADAP2, METTL4, BAALC, PRKCQ, SPINK7, LENG8, NDUFV1, KRT7, VAT1L, LHX4, KIF27, CPN2, LGALS9C, DBT, TMLHE, ARL4D, ATP13A2, SBSPON, CNPY2, GATD3, SNRPD3, GEMIN7, PPM1B, STX16, IGF2, CLDN9, CD300LD, LRRN2, FUT7, TYMP, TRNAU1AP, FGF2, RHBDD1, ALPK2, MADCAM1, CCDC180, SLX4, DNTT, GPHRB, PGS1, SLC71A1, SLAMF6, LUC7L, LIPC, DUOX1, TRMT2B, SMUG1, MEST, CCDC91, ZRANB1, CDRT15L2, GATA6, ADAD2, ZNF248, PILRB, RBFA, WHAMM, ARHGEF18, ZNF205, THBS4, INTS1, ANKRD12, MFAP2, FZD6, GPR157, ZNF846, IPO9, RAB12, ARMC10, ISM1, GORAB, GNAT1, HOOK1, PHB1, TCL1A, PLCG2, PRCD, IGFL4, IL15RA, DNAJB13, PTGR2, KANK1, FPGS, CD2BP2, ARHGAP11B, ME3, UGDH, AIFM3, ETNK2, MTARC1, ADM, MAP2K7
Column: 13045_2018_692_MOESM4_ESM.xlsx-Table_S3_D-Unnamed_1
Caption: lncRNAs between ID and REL samples (Fig. 3). Nine hundred forty-seven lncRNAs (Additional file **4**)  Table S3. The relapse-specific lncRNAs from three subtypes. The lncRNAs involved in functions from DUX4 subtype (XLSX 371 kb)

Genes (27): FUT7, MGAT5B, NDUFV3, DBT, LIPC, ETNK2, UCK2, FPGS, PYGL, ME3, ALG13, PLCG2, SORD, PGAM2, UPB1, CMPK2, H6PD, ACSL1, ST8SIA5, COQ2, UGDH, SDHC, RDH10, LSS, NDUFV1, CSGALNACT1, TYMP
Column: 13045_2018_692_MOESM4_ESM.xlsx-Table_S3_I-Unnamed_1

Paper: PMC6332539
